Paper: PMC7181660
Source: Rummagene, which extracts columns of genes from supplementary tables. Genes are given as human symbols even where the study used another organism, and not in the table's order.

Column: 41598_2020_63899_MOESM2_ESM.xlsx-Sheet1-MK-28_compound_tested_against_391_kinases
Caption: Supplementary Table S1
Genes (206): INSR, GRK5, WNK3, WEE1, AKT1, JAK3, MARK3, FGFR1, CSK, TBK1, TTBK2, RPS6KA6, MARK4, NTRK1, NEK11, HIPK1, EPHA8, EPHA1, MAPK8, TESK2, HIPK4, KSR1, MAP3K21, EPHA2, FER, DYRK1B, MAPKAPK2, SIK3, PAK4, EPHA6, TSSK2, BMPR2, MAPKAPK3, RIPK4, MYLK3, TLK1, STK16, TYK2, STK11, NEK6, BTK, RIPK3, SGK2, TTBK1, ITK, DAPK1, MAK, CAMK4, JAK1, NEK1, FGFR3, MAPK10, LATS1, GRK4, MAP2K5, SNRK, LRRK2, CLK4, GRK6, CLK1, CHEK1, DYRK2, MAPK9, PTK2B, EPHB4, ULK1, CAMKK1, NEK5, IGF1R, MAP2K6, NEK9, TNK2, EPHB3, EGFR, SBK1, EPHB2, MKNK2, PAK6, DAPK2, NEK8, RPS6KA1, LATS2, PIM3, SIK2, BRSK2, DDR1, EPHA4, TEC, ARAF, STK33, DMPK, FGR, MAPK3, PIM1, PAK2, PLK1, AKT2, PTK6, EEF2K, TESK1, MAP3K1, HIPK2, MYO3A, PASK, MARK1, ALK, IRAK1, MAP2K2, LYN, MAP2K4, NTRK2, PRKX, ZAP70, WNK2, PLK3, RIPK2, RAF1, CLK2, CHEK2, MAP2K1, ROCK2, SGK1, SRPK1, MAP2K3, PIM2, DCLK2, NLK, GRK2, FYN, MELK, VRK2, MAP2K7, RPS6KA2, MAP3K2, IRAK4, ABL1, BRAF, TNIK, EPHA5, PAK5, NEK4, EIF2AK3, AXL, NTRK3, EIF2AK1, MYLK4, JAK2, AKT3, BRSK1, MAP3K3, CAMKK2, NEK7, ROCK1, PAK3, EPHB1, DYRK4, DCLK1, ULK2, FLT3, DSTYK, EIF2AK4, EPHA7, NEK2, MAP3K6, LIMK1, FGFR2, TNK1, PAK1, EPHA3, RET, PLK2, DDR2, STK26, CDC42BPG, EIF2AK2, LCK, NIM1K, SYK, NEK3, RPS6KA3, LIMK2, BLK, VRK1, ULK3, PEAK1, HIPK3, WNK1, MKNK1, TXK, DYRK3, GRK7, GRK3, GRK1, FGFR4, MUSK, CSNK1G2, KSR2, SRPK2, TGFBR2, CLK3, CSF1R, TLK2, SRMS, TAOK1, SIK1, HCK
